Source: Rummagene, which extracts columns of genes from supplementary tables. Genes are given as human symbols even where the study used another organism, and not in the table's order.

Genes (11): CTLA4, CXCL9, CXCL13, CD274, CD8A, FOXP3, CCL5, CD80, CR2, PDCD1, IDO1
Column: koni-07-09-1466017-s001.docx-1-Gene_Symbol
Caption: 2018ONCOIMM0117R1-s01.docx

Paper: PMC6140817
